Paper: PMC11631769 (part 5 of 7)
Gene lists read by software from the paper's tables and supplementary files (Rummagene). Names were converted to human gene symbols, whatever the organism studied; row order is not kept.

Column: 41588_2024_1999_MOESM4_ESM.xlsx-Suppl_Table_8-CK349-Unnamed_3
Genes (2455): COA3 ST3GAL5 TMEM50A MYCBP EXT2 RPS6KA5 MAPK1 CNOT11 COX7B GMNN AMPD2 POLR3H PSMB4 UBE2D1 CUEDC2 HSPA9 EGFL7 PSMC1 HDHD2 PHACTR4 BTG3 PPIA HNRNPLL SNRNP25 GNPDA1 GOLIM4 ZNF281 FBXO22 VIM PPP1R7 DCAF12 DPAGT1 GCAT ELP6 CAPZA1 MPDU1 MMRN1 UQCR10 PPP2R5C MARCKS RNF19A TXNL4A PRELID1 ETFA CPPED1 CENATAC FERMT3 STRN EIF3L CCDC88C CREG1 DAP RNASET2 CLU PCBD1 RALGAPA1 NFKBIZ PIM3 PRR13 RRM1 PCMT1 CLTC ARHGDIB PNPT1 ATP6V0D1 AGTRAP GSTK1 BORCS7 GTF2H3 DYNLL1 POLR2J GP1BB MED17 GBP2 UBASH3B MRC1 VCP ATP5MG TNFRSF4 NKAIN2 TESPA1 YIF1B TMEM167A ASRGL1 NOL7 DAP3 MDH1 ZBED3 C1QBP AGPAT2 RPL12 SLC25A5 PARP4 BZW2 MTG1 SLC50A1 RAB31 ISOC2 ZNF544 EBPL GIMAP1 PSMD8 AIMP2 LSP1 ARL1 MRPL22 FRMD4B ATP2A2 MRPL47 INTS10 CCDC28B RNF6 NSD1 CCDC14 VAMP5 PRPF31 GNAI2 TMEM33 NCOA4 SLC25A11 HSPA5 SWAP70 RPS19 TUBA4A STUB1 SFXN4 ZMYM5 CKB XRCC5 BCL2L12 ECHDC1 RPL5 APEH CFAP68 ACTL6A SCYL2 PAN3 DCTPP1 SETD3 FAM3A GADD45GIP1 RPS4Y1 ZDHHC3 NNT ACTR1A COX5B USP47 CRIP2 CAT SIVA1 SWI5 MRPL40 PDXP ARL3 JUNB MGST3 TUBGCP3 STK32C PRPF19 FGFR1OP2 PRRC2C AGPAT3 CPSF2 ERCC5 PDGFC HNRNPA2B1 MRPL35 HOXA5 HNRNPA1 NIPA2 TOP2A PCM1 BLMH HSD17B11 YEATS4 H3-3A PTPA CRYGD DDX1 ITGAX NDUFS1 MPP1 PRKCD AKIRIN1 RNASEH2B MINPP1 PEPD DNAJC15 HACD3 EIF1 EIF5A JAM3 TRMT112 TMEM216 HACD1 MAPRE1 SELENOF RPL41 TFG LDOC1 ERVK3-1 HSDL2 WDR49 NUDT5 NDUFS6 ARPC5L EIF3J LSM12 H1-2 AP1AR CEBPB SF1 TSN PYURF NASP BEX1 NOP10 TIMM17A PLEKHJ1 DAPK1 CLPB FUNDC2 ACTR3 MOB1B HIKESHI CTR9 ARGLU1 NOL12 FAM107B S100A10 MSANTD4 TRIM24 NDUFB7 TMEM25 ZNG1E MGST1 ARHGAP22 DDX49 RNF130 RPL7L1 TRIM38 LSM5 NDUFAB1 MRPL33 POLE3 MT-ND4 ALKBH7 ARL6IP4 GIGYF2 GMPR ARMH1 DKC1 FZD6 PXMP2 TAF15 CRIM1 RTN4 VPS13A CDC26 PDIA3 DDX39B PTRHD1 DUSP1 BAHCC1 ROMO1 PDHB PFKL SGSM3 ECHS1 KDELR1 MRPL17 ZDHHC20 NFIX MTMR2 MANF SOD1 SDF4 BACE1 DMAC2L TRIM37 CRACR2B UTY ANKRD40 MRPL34 CDC40 CDK2AP2 PSMC3 PSMB7 CYTL1 TAGLN2 DNAJC1 H2AZ2 ALDH1A1 RPL36A PHRF1 FUCA2 SMIM15 SMAD2 CLEC9A AIFM1 PIEZO2 DTYMK C12orf75 SAT1 PHF10 ICE2 SPTY2D1 MYDGF PSMB5 MPV17 ASAP2 SPTBN1 CARD16 DYRK4 UBXN2A GTF2H1 TPGS2 P4HB STT3A SNX10 UBE2F BEX2 ACOT13 TK1 SESN1 C1QTNF4 JKAMP KXD1 LDLR RSF1 PSMD14 SKA2 RHOBTB3 PPP2R1B SETD5 EIF3M NCF4 MSI2 UQCC3 DEPDC1B NAV1 GGNBP2 NDUFB8 TOMM34 PRMT3 SELENOS HIRIP3 MT-CO2 ELF2 PEX3 GLOD4 EIF5B RAPGEF2 COXFA4 SCCPDH EIF3K CSF3R MRPS9 TRAF7 PRDX4 TC2N PPP4C ZNF207 PCID2 SRP19 IMPA1 SART3 HNRNPK TACC1 PHPT1 PHB2 IDH3G SMC6 MRPL38 NIN KDM1B SCPEP1 ZCCHC9 ILKAP NUCKS1 HSPE1 COA6 HSD17B10 HELLS SERF2 GNPNAT1 UBE2I TRAPPC12 LARP7 DBI ATP10A BIRC6 RESF1 TWSG1 APIP RACK1 EGR1 HDAC1 COMMD4 IGBP1 S100A11 SEC13 ANP32B IDS UBE2M RPL26 HNRNPD HNRNPA3 CCDC167 RPL27A PTBP1 LGALS1 TMEM41B CCDC175 FAF1 SAMD9 BAG2 H1-4 PNP ADM LIG3 RAD21 HIGD1A ATP5MC3 DHX15 ROCK2 TMIGD2 ARHGEF7 RCSD1 TMEM14C ZNF706 PPP1R14B AAAS RPL29 SCLT1 TCP1 ATP5ME GIMAP7 NDUFB5 SKAP1 KRTCAP2 RECQL OSTC FAM169A JMJD8 RPS16 PCSK7 RSU1 CRIP1 BRCC3 MTX1 SIRAL1 ENTR1 TAMALIN MCL1 PCCA TUBB PUS3 STRAP PSMB6 TXNIP VPS11 COASY DGKE LNPK REV3L WT1 UBXN4 RPS19BP1 DPCD ERICH1 YY1 CLN6 MAP4K4 PBX3 CDC123 PCLAF RUVBL2 NHERF2 BTF3 TRAPPC1 CRYL1 RBM26 RGS19 RPS4X NFE2 PYCR1 NUTF2 CHORDC1 PIGF FAF2 IFIT1 SUN2 DCUN1D5 GPR180 GGT5 MTCH2 RPS25 PFDN2 NTHL1 MYL6B UNG TMEM126B ADAM10 HBEGF GABPA TYW5 SMARCB1 CCDC137 CALU BAZ1A TMSB4X PLEKHA5 TNF NOC4L PGP TMEM259 NCR2 DNAJC9 FKBP3 SOCS4 SNU13 DPEP1 CD302 PGR RPS2 IRF2BP2 EDEM3 PAXBP1 GNA12 USP1 HEXB BCCIP LRR1 MED30 SORT1 RAB7B ICAM2 CEBPA HM13 FHL1 TRIM44 LTC4S ZNF22 CPSF6 FOS DTNBP1 RANBP3 CCNY RASSF1 MTMR14 NOL9 RPL8 CHAMP1 LCOR VTI1B EIF2S2 C19orf53 DDHD1 CDC50A ATPAF1 TMCO1 PTS LARP1 MTURN CPNE2 UBL5 MYCT1 KRT8 DLG1 IFITM3 POGLUT2 ATIC CD320 RPN1 PCCB MSN SERP1 TOR1A DESI2 BOLA3 SRPRA YPEL5 CHCHD5 BATF PURA PROSER2 DHX29 RPL7A RFLNB ESD OXR1 DYNLRB1 SLC38A1 NUDT8 PKM MORF4L1 KCTD9 SPOUT1 TSC22D3 PAXX RPL35A CAVIN1 EMID1 RIMKLB MAPK12 TOMM40 TSPAN4 CD74 CASP10 UBE2K PREX2 API5 EPB41 SH3KBP1 UBE2J1 AGO3 CLN5 PARPBP TPT1 CCT3 RBMX MRFAP1 XBP1 POLR2G DPH3 HMGA2 COPB2 SLC37A4 UBA6 EIF2AK2 TRIM41 ADGRG6 IFIT3 COX16 KLF10 FXYD6 CCND3 NDUFS2 PIAS2 PCMTD1 MAPKAPK3 TYMP XPO1 KIF2A CHMP2A NDUFAF7 TATDN1 RPS3 ISYNA1 SNF8 SOCS3 SRP72 C3orf80 LTAP1 YWHAH CYCS TRAK1 RABL6 ARPC4 NPTN SMARCD1 ALKBH3 MYL12B MRPL58 MT-ND4L NET1 ITPA CD81 ELAVL1 RPE MCM4 EVA1B CTSD SH3BP5 NDUFS8 SRSF8 MYADM OPTN OCIAD1 DPM2 TRPS1 PRDX1 H2AC11 LSM7 LMAN1 MAF1 RBBP7 LAPTM4A TRAPPC3 QPRT EYA3 RPL37 UQCC2 UXT TSG101 SLC20A1 NDUFAF3 GRB2 HLA-DPB1 MFAP2 PIM1 RNASEH2C CTDSPL COPZ1 POLE L3HYPDH PRSS2 SPATS2 GOLGA8A RAMP1 PNKD GTF3A ERH STRBP SYNGR1 NDUFC1 RHEX PRMT2 PLK2 GATD1 JUND NDUFAF2 PRDX6 HADH TMEM129 STAU1 TPP2 VSTM1 STAP1 PSMC6 SELL UQCRC1 PECAM1 COQ2 ELOB POLR1D MTHFD1 MTHFD1L RPLP0 ATP5MJ ABI2 HNRNPF H4C3 SEC61B CDV3 PIBF1 OLFML2A TKT LSM6 HSF1 TUFM WAS HLA-C ZBTB44 RAB7A EMB ITGA4 POLR1H ERCC8 RPL26L1 STIP1 TMEM160 MMP28 GOLM2 FBXW7 MRPS34 B4GALT6 SLC35B1 TMEM87B HNRNPR ARL2 NUBP2 CBX3 SUGP2 POMC ECH1 DDX10 CPNE1 ORC2 PPAT CMTM3 ATP8B4 PPP6R1 IGFBP2 SMIM10 ETS1 CEP57L1 DDIT4 CTHRC1 NACA HLX MAP2K2 APMAP EIF5 FAM50A KIF16B MRPL52 CD79B PRKDC TCF4 SQSTM1 ZFAND6 YTHDF3 FH ARF3 ISG15 IFT46 GTF2A2 TMEM35B BAALC EEFSEC TMX3 PSMD11 CXCL8 NAA50 TIMP3 IARS1 RABAC1 LTBR TUBG1 MAP3K20 CHCHD10 PSMB8 CD37 ANKRD10 FAM204A COPS4 SUCLG2 IFI6 CD93 GRHPR MTR FBXO6 GCA TSC22D1 RTCB CCDC124 EMILIN1 HMGB1 PARP10 COPS6 G3BP1 NDUFA7 P3H1 SAMM50 TALDO1 TOMM20 SET KPTN COQ4 TMEM183A PSMA4 RBM7 TRIAP1 TPR FAM89B NCOA7 MZT1 ARL14EP ATXN10 HMGCR ATP5PB LRRFIP1 UQCC4 ARHGAP5 TAGAP H2AC6 KLF6 GPRIN3 CDC27 IER2 GLRX5 TLN1 DUS1L NDUFV1 MRPS16 RPLP2 ZNF195 ARFGEF1 GNS PROM1 EIF3H ZBTB16 S100A4 IGFBP4 VRK1 MRPS10 TMED9 HTRA2 H2AC25 MRPL18 UFC1 NPEPL1 SBF2 BNIP3L AK4 BKGD COA4 MXRA7 GHITM NAA38 NREP ATP5IF1 POLR2K SYF2 LOC102724023 P3H4 PSMA3 RMND5B BZW1 RPS13 MED27 PHB1 IMMP1L PABPC1 ELF1 SLX9 CARD9 PARP1 RCC1 SNRNP40 PYCR2 FARSB PSPC1 ISCU CDC6 NBDY TFRC CD3D NOP53 RBM25 GOLGA8R WDR45B EP400 CD53 FIBP USP7 PSMD6 PDAP1 H2AC20 CSK GGCT UQCRB NDUFA2 PTP4A2 JUN THAP12 NOP56 YWHAZ TOR1AIP2 PTPRC CD59 APLP2 ERBIN SPATA13 STING1 SEPTIN2 MLST8 IGFBP7 CEACAM21 RPL32 NUCB2 USP28 NUDT3 AK6 STIM2 VMA21 TESC ACTR2 CHKA PLAC8 PDHX AHCY COPS9 NAGLU RPL24 TERF1 PAG1 GNG2 EBNA1BP2 PSMB3 DNM2 PTGR1 TM7SF3 HLA-DRA RHOQ MTIF2 MPIG6B H2AC8 GNG5 PGAM1 RPS14 RAB11A PPP1CA MLLT3 HEXA CHID1 GPATCH4 SMARCA5 COX6C DPPA4 LETM1 SLMAP SAR1A TUBA1A FUBP1 SMC1A GNL3L UBA2 PPP2R2A KLF2 MT-ND1 UBP1 CRLS1 PTPRE SPRY2 MIB1 MDK METRN LSM4 PSMD4 MRPS26 CHCHD3 SUPT4H1 NUDT2 POLR2L CRHBP TSSC4 AGGF1 RFTN1 TMEM126A NLN ORMDL1 PAK1IP1 TBK1 UROD USP14 NDUFC2 PBDC1 RDH13 TUBB6 RPL27 RRP8 UNC50 MPG ABCC1 MTHFS IFITM2 TMX1 TMEM185A RTN3 ZC3H14 LSM14B RC3H2 RRP1B GTSF1 SLC29A1 DFFA LSM10 DNAJB6 SACS LYST CTBP1 ALDH16A1 SMS PFDN5 HPRT1 FXYD5 PSMD13 TIMCC CDKN2C GPAT3 UCHL5 PPP4R2 HERC2 PDCD11 CPNE3 GUCY1A1 PTPN11 RPL10 PDK1 ABHD14A TBC1D1 LATS2 H1-10 PPM1G BCAP29 PSMD2 NPR3 PPP2R1A UBC RPP40 CD58 MRTO4 CCT8 PAFAH1B2 HINFP SERPINB9 RPS20 SRP14 HADHA NFRKB NECTIN2 PSMC4 CPXM1 C18orf32 ICMT POLR2H PTMS HSP90AA1 SCAND1 STMN1 IPO5 MT2A UBE2Q1 H2BC21 TRIP12 TPST2 TEX30 CMSS1 CD34 PSMA7 FAM120A SIKE1 ACAA2 SERTAD2 ABHD13 EIF3F SLC27A3 MRPS5 SLBP NSD2 GSS DLAT PRDX3 FDX1 RCC2 PSMB1 PHF19 SSNA1 CIAPIN1 IFT57 LAMTOR3 NKX2-3 CEP164 ELOC MRPL12 PRKRA SEPTIN7 SHISA5 RAB1B PAICS USP39 PDCD2 RPS24 CDCA7 MRPL37 KIF9 GLRX3 PABPN1 THYN1 METTL9 TAF9 DIAPH1 FAM171A1 CHLSN RNPC3 CD164 RNF2 PDE3B LPCAT4 ZEB1 FYRD1 SFMBT2 SMARCE1 DDT DDX52 SEC63 OAT SSB GNG11 SKIC8 TAF1D DDX24 CALM1 NPM3 PTPMT1 HLA-DPA1 PFN1 ADGRG1 ID2 GBP5 CTSC RPL21 TPGS1 HS2ST1 PSMA5 ETHE1 RNF115 NOLC1 C11orf58 SLC25A39 MRPS7 TRAPPC4 UBE2H EIF4G1 FAR1 TYMS UBE2G2 COX11 MTMR6 FDX2 SNRNP70 HMGN1 RTF2 UFD1 SSRP1 PLEKHA2 MCRIP1 RNF24 TMEM273 TXN RPL18 PDIA6 AARSD1 ARID1B KRT18 HNRNPAB PARP8 PKN1 TCEAL9 ITM2B MACROH2A1 CD9 AKIP1 CAPN11 BRD4 MMS22L SLC25A6 SGTA AASDHPPT VMP1 IMP3 S1PR4 AP2B1 SNAPC5 NPLOC4 GYG1 EMP3 HYOU1 IGF2BP2 TOMM70 MBD3 UROS LIMS1 RPS15 MT-ND5 IMMT EED CBX1 TSPAN3 MGST2 DHFR RNF8 CCND2 SSR3 CALM3 FTH1 DNAJB11 ITGAV TOLLIP TMEM80 OXCT1 LRRC59 DECR1 TAP2 ASPSCR1 FDFT1 PSME2 MED1 CD63 MFAP1 FAM76B SMC4 COPS8 UAP1 DPH7 CTNNBIP1 PRDX5 COPS5 MED13L ARL5A BRD7 NUP58 VAV3 ZW10 ADK SSX2IP PPFIA1 STT3B ING5 LCP1 RPS27L ANAPC11 SAE1 MDH2 ACY1 BRK1 LRRC58 MYL6 BEX3 GNAI1 QSER1 AKAP7 SERPINB6 CDC42BPB RPL28 MT-ND2 HSP90B1 ZNHIT3 SMIM19 PIK3C2A CLSPN TNFSF13B ATAD2 ATP5F1B SLC9D1 SKP1 RRP36 TBL1XR1 MAPKAP1 EAF2 MTA2 CDC16 PPA2 CCNL1 TPRKB PARVG SPATC1L MX2 TGFB1 EIF4B DRAM1 PSMD1 TAX1BP1 ATP5F1A OAF ASPH HPS5 NDUFA8 TIAL1 TOMM5 IER5 RB1CC1 CALN1 MT-ATP6 SLC2A3 RAN RXFP1 RIPK2 RANBP1 ATP5MC2 ARFRP1 GATB TRIP6 KLHDC3 KLHL23 TMSB10 ZFP36L2 HOXA6 RAB33A CKS2 TUSC2 RHOB SNRPF TSPAN13 RPUSD4 GDE1 ATP8A1 NUP98 YAF2 HSPH1 NUDT22 NRDE2 HRAS TARBP1 PPP1R15A BIVM PIGK TM4SF1 LARP4 RPL3 PPP3CA HEATR5B SP110 MAN1A2 PDCD4 DUSP6 MZB1 TIE1 RBMS1 WDR1 ECI2 LPIN1 MRPL3 PYCARD ATP6V0B CD47 HMGA1 SDCBP DCPS METAP1 BCKDK CST3 PDIA4 CAMTA1 TSPAN2 SH3BP2 XXYLT1 UIMC1 RPL9 NUMA1 RBIS RRP7A GPN3 TSLIG3A CASP3 CBL NPAT UBE2N BTG2 CCDC107 ACAT1 CENPU CD300A F2R MRPL2 PGM2 TNFRSF1A PHACTR2 CPSF3 MRPS12 TRIO CHCHD1 SNRPD3 DACH1 ATP6V1A LAPTM4B RXYLT1 GOSR2 ZDHHC24 EEF1D TMEM9B CIAO3 HSPA1A UBR7 TCEAL3 AIG1 TRIM8 TM9SF3 RGS2 RPL14 ATOX1 CCT6A ANP32A NDUFS3 CMPK1 NAT10 NDUFA9 HIF1A DYNC2I1 BUD13 HLA-B ANAPC13 PPM1F SAV1 CFL1 PHF3 SARAF PSMG3 RNASEH1 CIRBP NSD3 KRR1 NBN NME1 OTULINL LYAR NUDC ST6GALNAC4 POLR3K TRUB2 PRKCH PSMA1 DNAJC4 TIMM50 NDUFB2 TRAP1 XAF1 PPP2R3C PRDX2 HSPD1 KHDRBS1 ANAPC15 RNF168 TMEM123 CISH FRY SCML2 DOCK5 COX5A TIMMDC1 RABEP1 MAP7 KIF1B SELENOP JAGN1 RPL7 SRPK1 ERGIC1 SSBP4 NDUFA10 RRBP1 SDHD YWHAE TIPRL CEP85L CLIC2 NKAPD1 CCT5 NUP50 PCNA MCRS1 ATP1B3 OGFRL1 SSR1 GOT1 ARL6IP5 LUC7L2 FES G3BP2 H3-3B C1orf122 CCDC34 DNAJC8 RNF214 CD55 IFRD2 PDHA1 NELFCD ITGB1 SNRPA1 PPIB HSPA4 RNF5 DCAF7 BTBD7 RNF187 COPB1 TP53I11 UQCR11 PGK1 DDX46 HERC4 NUP37 AHNAK CD84 PSMB9 TIMM21 CXCL2 SCAF11 REEP3 LDHB NBL1 EIF4G2 GNAI3 TTC17 ID1 RPL23 ATP11C STARD3NL PNN RPS17 DUT NICOL1 CD82 PRMT1 TOP2B PTPN18 CARNMT1 PPP1R10 GFM1 PA2G4 GPX4 ANKRD13D RBM17 RPS15A RAB2A RPL34 HCLS1 SRP9 INKA1 MAD2L2 LRMDA ZNF827 CIMAP1B ACSM3 ITGB2 NDUFA3 SRSF10 PPP1R14A CCS BCAT1 MAD2L1 TPM3 MPHOSPH8 FANCL DUSP22 DHX9 PDE7A PANK2 CCDC82 TMEM71 LMO2 MRPL20 HES1 UBE2L3 ALDH18A1 MTDH NDUFB6 TMEM163 SPIDR IDH1 SLC25A22 MDM2 WDR18 CCDC28A SEC11A ZFAND1 SPAG17 CDK4 PGD CAPRIN1 SSR4 DEAF1 DIS3 HOXB7 RSAD1 ZWINT MRPS23 ABCD3 CARS2 DR1 C14orf119 EIF4E FBXW2 CENPM GMCL1 CLTA LYL1 TMEM59 MDFI PBX2 LYRM1 MESD GALNT1 NEK6 GOLGA7 MFNG LRPPRC PET100 FXN SOX4 EMC8 LAYN AK1 HDGFL3 ATP2B1 GOLGA4 AP3D1 STOML2 FKBP1A NOC3L SLC75A1 CUL4A HYCC2 LBR LITAF ARHGAP11A ERGIC3 MEF2C RER1 ABRACL RSL1D1 HMBS HMGB2 RAP1B SPG21 UBA52 STRN4 MLC1 NTPCR ARHGEF6 EIF2S1 KIN ITGB1BP1 CASP4 PRDM16 NDUFS5 SRSF6 HEMGN PBXIP1 HSBP1L1 MKI67 PLXND1 STARD7 TMEM141 SYNGAP1 GABARAP NMI PPP1CC CD109 SYPL1 FYTTD1 SF3A3 EIF4E3 EML4 IRF9 ACAA1 RPUSD3 TMEM106C LAS1L ARHGAP4 RPL4 LRBA IL18R1 GTPBP8 NDUFB3 CXCR4 SPCS3 FCGRT CDKN1C CENPX TSEN15 GSTM5 SP100 SRSF4 CAPZB ATM MT-ND3 DAZAP2 MTCH1 SYNCRIP SENP1 NDUFA13 DDX6 MCFD2 CALCOCO2 SERBP1 LRTM3 PTDSS2 SRP54 RPS3A TRA2A ITGB3BP UQCRQ TNPO1 SPCS2 LDHA ANKRD28 POLR2D CDK2AP1 CASP1 CCDC47 DDAH2 BNIP3 GADD45B CEP290 CHEK1 CWF19L2 TPM4 CEP295 B2M TPP1 GALNT7 NR2F6 TTC3 UFM1 HDLBP MAD1L1 RPS7 RPL13 VANGL1 UCHL3 IRX3 SPN ILF3 NAP1L4 HPGDS RAP1A WDR12 SLC25A3 RPA3 CLPTM1L CD69 NDUFV2 MAP3K11 UBE2E3 RPS18 TSPAN32 VWA1 NAA10 CANX ITM2A ZFTRAF1 TXNDC9 CNDP2 ARPC1A TAF1B RPS26 FCER1G CGAS AKR7A2 MRPL21 SPNS2 ARCN1 PARK7 FABP5 ANGPT1 TCEA1 ACCS USP12 PTTG1IP VNN1 SRSF9 YWHAB RNF26 GTPBP4 RPL38 CSTF3 CYP2S1 SMIM24 TYW3 FAM219B RTL8C MRPS15 HDAC9 BIN1 CTPS1 TSLIG1 SPRY1 CALR TMEM38B PTMA TPI1 IFI44L CD151 HSPA1B DDOST LUC7L3 PSMD9 LAP3 HNRNPU THRAP3 MAMDC2 BIRC2 SFSWAP NUCLEOLIN MCM3 AP2A2 MICU2 KLC1 SMIM26 MLEC CMTM6 NAA20 AAK1 LYRM4 SUPT16H ERLEC1 IGFLR1 SLC35E3 NANS CENPF KIF20B CTSS ALYREF ITSN2 SRRM1 RANBP2 SLK FLT3 LTB ADAM28 PSMB2 S100A16 ALDH2 GMDS IFT54 XRCC6 SEM1 PICALM MRPL15 DNPH1 PPIH MRPS14 DNMT3B NME4 EIF4A3 GADD45A APEX1 CYB5A CASP8 JRKL RAE1 CYRIB PRPF39 RNF141 SRGN RASAL2 M6PR N4BP2L2 TCF12 NAPA PSMC5 TAF11 MIF HIPK3 ADSL KMT2A COPE MX1 FAU HNRNPL GLIPR1 TUBB4B CARS1 CWC15 GMFG TACSTD2 E2F4 SPPL2A LAMP1 ZMPSTE24 HYAL3 IRAK1 PRDM2 NELFB ING1 SSBP3 MOV10 DNAJA1 COX6A1 RHPN1 NSMAF CD44 SMC2 ANAPC16 KDELR2 CAMK2G TSPYL2 PPIF HMGB3 HINT2 MYCBP2 SLC39A1 NDUFS7 NDUFB1 SH3BGRL PLCB2 SLC40A1 TXNDC5 ZPR1 NPC2 BLVRB TRIM5 ARL8B DAXX SAXO6 EIF3I DNAJC3 EIF4A1 IRF7 TRAPPC6A MGLL AP2S1 AURKAIP1 AKR1A1 BUB3 PABPC4 CHPT1 ZBED5 TPX2 NFIA SREK1 PMPCA BLCAP IL2RG ILF2 RPS9 UTP14A ATAD3A SMAD1 MRPL51 FAM241A SAP18 DMAC1 TRIM28 THOC6 CSPP1 MTMR12 RBM8A YPEL3 RPL22L1 RUVBL1 HSD17B4 RCN1 MBP TMEM101 ADRM1 TRIM22 LST1 RPL30 COPS7A EIF4E2 AGPAT5 KLHL42 PSMD7 SUSD3 THOC3 WDR43 VPS25 DAAM1 TOMM22 SBNO1 GFI1 EIF1B UBA5 RSL24D1 ATP6V0A1 CXorf38 HTR1F HSBP1 SFPQ CDK5RAP2 SLITRK5 RPN2 NT5C3A ATP2A3 PNPLA2 FARSA KMT5A CYBC1 GTF2H5 SRSF2 CCPG1 FN3KRP ENY2 TM9SF2 MAML2 NAXD AFG3L2 TXNDC17 SRSF1 RCN2 SLC30A5 CEP57 PIDD1 FNTA GAPT ADH5 SLC35F2 CD2 LY6E ZNF518A SNAPC1 IFI27L1 LAMC1 SUMO1 CISD2 DAD1 IFITM1 NDUFA1 DDB1 EIF2B1 SDF2L1 TRABD ARFIP2 AAMDC HADHB ATG3 UBAC2 CDC42BPA RASA3 EWSR1 SRP68 RHOG NPDC1 DBNDD2 DRAP1 NDUFAF8 RPL39 TIMM17B RPL31 MTIF3 PARVB PLAUR GCHFR SRPRB PNRC1 FAM133B INPP5F HTRA3 GSN TBC1D2B DNAJB14 SLIRP KPNB1 KAT6A DNAJC13 FAM117A FKBP4 DNAJC7 EI24 ASPM STOM SMYD3 ATP5F1E NEGR1 TMPO G6PC3 EIF3E COPA MRPS25 ATP5MC1 CSE1L RPS23 DUSP12 RAP2A CSRNP1 BST2 SRSF3 SNX17 RAP2B MRPL46 IFT25 DNAJB1 APRT OAS1 ZC3H12C NUDCD2 NEDD4 PRKAR2A CCDC171 NSUN2 TFDP1 RALGPS2 PSTPIP2 KLF9 KIF5B FAH EXOSC7 HCFC1 SVIP PSMF1 AUP1 CCDC32 STK26 CALML4 IDH3B CNOT7 SUZ12 SLC1A5 HINT1 U2SURP IFIT2 GYPC XTBD1 TXN2 QDPR OSGEP UBA7 H2AX ASAH1 CBX5 RAD23A FAAP20 LIPA AHSA1 WASF1 ANKRD36B MACROD1 C11orf21 ZMYM2 BAG1 CHD2 GSPT1 SCP2 SOCS1 C11orf71 BAX PDLIM1 SPIN4 RAB38 RAB5C MCTP2 GLUL RPIA SNX19 ZNF830 NDUFA11 HOXB6 ATP5MF PRKD3 CCND1 ICA1 STK25 ODC1 LNX2 MTSS1 UBTD1 WIPI2 CIAO1 EPB41L2 ULK3 RBBP4 ABCE1 TRIB3 IPO7 SIGMAR1 NRXN2 ILK PTPRM FTL NUP107 FLOT1 VPS28 REXO2 MRPL23 EMC4 ANTKMT RPS6 POLR2E ST3GAL4 AREG COX14 UQCRFS1 NUSAP1 TMEM87A NCKAP1L RPS8 KBTBD3 TAF10 DGUOK PPIG CPT1A UPF3A PPP1R18 FAR2 PPFIBP1 STAB1 CALHM6 MRE11 SFXN1 CACYBP EEF1AKMT1 CAP1 SCARB2 SMARCA4 PDS5A PLXDC2 STAT5A B3GNT2 FRG1 ECSIT SNRPG ANXA1 HOPX DCTD NAPRT STX16 SPINK1 SCLY SORL1 NHP2 ETNK1 CUL5 FHL3 DAZAP1 MAFG VPS4B BIRC3 RALB FOXC1 MT-ATP8 ELP5 SDHC SIK3 ZNF503 LGALS3BP MOB2 LAPTM5 IFT88 SRM SH3RF1 H2AZ1 MRPL11 GTF3C6 VDAC1 ZNF511 GPRC5C RPL10A STIM1 MIS18BP1 DNAJC10 GPX7 VHL RABGAP1 LAMTOR2 GCSH KHDC4 SNRPA SRSF11 TIMM10B TDG BBX RIOK3 PSMG1 DYNC2I2 SNRPD1 TIMM13 EIF3A HYAL2 EPS15 JAK1 TAOK3 CLEC14A SLC43A3 SELENOH NRIP1 HGS STXBP3 SDHA TMEM91 UBE2J2 PPP6C FKBP5 VCF2 GGA1 TTLL12 MRPL57 RWDD1 ZFP36 RPL11 RDX H2AC19 GTF3C5 CDK8 RAB10 CDS2 ARHGAP32 MACF1 CHMP6 MRPL9 UBE4A TTBK2 WEE1 IL27RA MICAL1 RRP1 CCAR1 PDZD8 ERI3 IARS2 HLA-DRB1 CENPW NUDT16L1 HDGF SLC36A4 KDM1A PSMD3 COX17 AIF1L CREBZF RBM38 COMMD1 TMED10 CINP GLS ARF4 RAC1 IL3RA KTN1 TMED5 HLA-DMA CCT7 AK2 ATG4B CNPY2 POLR2F ATP13A2 PAQR6 RNMT FEN1 CMTM7 PTTG1 ELP4 PGLS GPS1 NTMT1 AHCYL1 STK17B CAST CCNG1 ARPC1B CD33 COX15 YBX1 DNMT1 MTFR1L FOXRED1 TIMM8B EIF2B2 CELF1 RGS10 RPS5 PGAP2 VPS37A CACNB4 TSLIG3B XPO4 DTD1 ALCAM SHC1 ALDH9A1 GMPS NAT14 RAD51AP1 STK24 CPAP RAB5IF GPN1 SNRPN NUS1 GAR1 KCNQ1 EFTUD2 ADI1 GNG10 ADD3 GUK1 NDUFA6 PHACTR1 WNK1

Column: 41588_2024_1999_MOESM4_ESM.xlsx-Suppl_Table_8-HIAML47-Unnamed_3
Genes (1453): NFKBID THRAP3 DCP1A MT-CYB SMIM10L1 CD302 PLAGL1 RPL13 HINT1 SRSF4 GPHN SLC7A6 ARID4B CENPX GLO1 SRGN LDHB ICAM3 MICOS10 BEND4 NDUFC2 MT-ND2 IQCJ-SCHIP1 PRR5 NCBP1 SMAD4 RPL36 TASP1 QRICH1 ACSL1 ATP5F1A GTF2E2 CDKAL1 MGRN1 ANGPT1 ACOX1 ARMH1 ST3GAL6 NEDD8 NDFIP1 BAG1 C2CD5 SORD VDAC3 BRD2 BST2 CTSA SH3KBP1 SLC35A3 THOC1 SREBF2 BMAL2 CCT2 TMEM41B ZC3H14 NAP1L4 SAMD9L EIF5 COX5B RGS1 CDS2 RPLP1 LYN ANP32B AGO2 OSBPL3 CUTA EEF2K HSPA1B RPS3A STK17A MEX3C ATXN1 RNF13 PGP MARK4 CCNT1 YTHDF1 DUT HMGN4 MTMR9 MT-CO1 MRPL18 CRADD YES1 RASSF2 TMED8 BIN2 LUC7L3 IRS2 PDE4B FOS AZU1 TP53BP1 TMEM164 MYH9 NKTR FRY PGD RPS6KA5 C8orf88 ATP8A1 BAG2 PTMA PSME2 JMY RPS10 P4HB PRH1 ATF7 DCTN4 TPT1 TAF1D SIK2 DMXL2 HP UBE2E3 ASAH1 HNRNPC QPRT CA5B COX8A KMT5B SLC2A3 SH3BGRL COPS6 PPP1CB DPP7 ZFAND3 DPYD RPL23 GCLC TRMT112 HSP90AB1 FAU MIB1 RHOH ADAM28 CREB5 MOAP1 UQCR10 NDUFB1 TPI1 PIK3AP1 PPP2CA USP22 MTMR1 STAR VIM RGS18 CD38 RPL23A LIMK2 FBXO11 MBOAT1 S100A8 PHACTR2 CEBPB MARCHF3 MAPK6 HOXA10 SPATA2L LGALS3BP PFN1 EMB BECN1 TUBA1B PUM2 TRPC4AP AATF CCND2 SLC7A2 TNFRSF18 POMP TRIM26 RFX8 SORT1 DIAPH2 ASXL1 SNX10 RPL22L1 HMBOX1 FOSL1 CCDC85B MYO1B MAP3K14 PNN STK4 NREP CDC5L ENSA RPL13A CEP20 RPL18 AEBP2 ATP5MK PRKACB GGNBP2 ATRX MPP1 FBXL20 IP6K2 HES4 LCMT1 FUBP1 LBR MYADM SMARCD1 PSMB1 TTC17 SERPINB6 CEBPD NLK CNOT2 BICRAL MLLT10 RPS16 RUNX2 BTBD3 ABI1 PTGER2 PLEKHA2 SH3D19 CLIC4 MRPL51 CYCS ZNF266 AP2S1 TPK1 LANCL2 IFRD1 TSPO GNAS INTS6 NUP88 ENTPD4 ANKS1A FAF1 RPL9 MS4A7 RPL8 TCF4 PPP2CB AIF1 UBALD2 YTHDC1 USP20 MAP4 LSM2 STX12 RPS3 OPN3 GPC6 KIF13A OPA1 ANAPC5 GATAD2A ANKRD13A ZNF669 ZFP36L1 METRN MYG1 MARCHF5 TTC19 CD164 NCOA7 DUSP2 JUND CSTPP1 CNN2 ZNF814 BAG5 RPL39 ELOVL5 ZNF667 DNAJC7 NDUFS3 SCAF11 ATN1 HOXB5 GADD45GIP1 SLC24A3 PPIF LMNA ZNF121 KIF3B ATAT1 CPA6 NCBP2 RAB5IF BCAT1 GAB2 EMILIN2 H2AJ MTMR3 ARL4C GCH1 ISG15 RNF19B RAB32 ATP1B1 PLCB1 ZFAND1 RPS25 RPL36A MORF4L2 GPD2 C12orf75 POLR2G TAF1B JUP ZNF33A MAN1A1 NECAP1 RPL37 MFSD12 POU2F1 SRPK1 NFKB1 KCTD9 IGLL1 ADNP2 BACC1 ZNF600 KIAA0232 LSP1 ZNF140 OASL PRRC2C MT-ND1 SCO2 TASL SFPQ ADSS2 TTF2 SERTAD2 PHB2 IMPDH1 CD151 SLC7A11 IGF2BP2 ARRB2 HELZ RAB28 STAG2 CAT UBE3A OPTN MTRF1L AFF4 YWHAZ SRBD1 TTC33 CUL5 TNIK FAM169A RPL19 GCA FNBP1 CORO1C CFD OXCT1 TRIR ADK TNFRSF12A WDR48 PARD3 MLF2 EIF3A MAP4K4 RPSA PIK3CB KIF20B STAT2 IGF1R RING1 BORCS5 NICOL1 KDM2A PTPMT1 P4HA1 TRIT1 RNF10 CSNK2A1 ARPC5 ORC2 RPS18 CLEC12A RASAL3 ZNF738 WBP11 CCDC12 TAF7 SAMSN1 OSCAR GATA2 PISD CMC2 ATF3 ITPR2 BCL11A RRP36 WDTC1 ILRUN CTDSPL2 MBNL2 EIF3H CXCL8 TK1 PTMS KLF2 PLD1 NR3C1 MRPL54 ZKSCAN8 FDFT1 KPNA2 PTPN14 APPL2 RBMS2 TTC28 STAG1 RIPOR2 UBA52 FIS1 GINM1 JARID2 CNBP ACOT13 FBL TRIM39 S100A6 DDAH2 UBE2J1 IER3 HLA-DRA RPL26 MRPS35 DDX31 ZHX2 PTPN7 RAN SHISA5 WDFY2 TRPS1 BRD1 UQCR11 RNASE2 USP14 DECR1 IWS1 CYC1 CNPY3 TALDO1 COPE POLR2J3 MZT2B MTMR2 EIF4G3 RPL41 PYROXD1 YWHAQ INO80 DENND4A PITPNB HERC5 MOB1A SCMH1 MED21 C6orf89 MEIS1 PARP11 DDX39B VPS13C RAC2 NPM2 IRAK1BP1 DDIT3 TEX14 CD55 RILPL2 SECISBP2 APOL6 TMEM38B WWP1 CD96 GSTK1 SUPT3H BTBD7 ZNF736 TRAPPC10 ERVK3-1 BTBD9 RHBDD2 TGIF2 IFIT2 CLEC2B KDM6B ATP6V1F UBE2E2 CITED2 ZBTB10 PELI1 GPHRB TCERG1 CD2AP IGF2R MT-CO3 VPS29 ATF2 CENPU ZNF709 GLG1 PICALM KDM5A ARL6IP4 ZNF146 NDUFA2 NFYA COX7A2 GAS7 RPL35 GBE1 UBE2Q2 IQCB1 SELENOH TMEM217 SAMHD1 CLU OCIAD2 GNL1 PTP4A3 RAD51AP1 RSRP1 PEX39 AP2A2 ANKRD28 KPNA4 IL2RG HMCES SERF2 ERCC5 LNX2 EPS15 ZNF460 CLIC2 CYRIB YME1L1 RPL18A TBXAS1 CREBRF CSNK1E ZNF655 RPS12 NDUFS7 SLU7 ATP6V1E1 DNAJC3 DNAJC1 PRRC2A ATXN7L3B HIF1A KANSL1 SPNS3 ABT1 CSNK1D RPS19BP1 PPP1R10 CDKN2C SPTBN1 ATAD5 LARP4B USP48 KMT2C RESF1 STAU1 WAPL EIF2S3 LRRC41 CDC73 UBR2 SEC11A SNTB1 CTSH ATP5IF1 HLA-B MDFIC ZNF511 RPL4 ZNF274 DIP2B MNS1 CDYL FAM217A NF1 RPL36AL ABCF1 HERPUD1 SAMD8 USP32 PSTPIP2 LY6E DNAJC9 PPP3CA NPR3 RNASEK MRTFA LACTB DDX21 PTPN22 MAN1A2 CCNI RANBP1 RAB22A SRSF3 ARHGAP5 EIF3J ZNF644 PER2 ABHD5 RRN3 KIAA1586 G3BP2 CD99 SENP1 FLOT1 UBA6 GRB10 MT-CO2 DDX3X WDR83OS PKP4 LUC7L2 STK38 PAN3 WHRN PAFAH1B1 LYST CCDC9 CIMAP1B CPSF6 MAPK1IP1L PHYKPL FYB1 CHPT1 DUSP8 SENP5 ZNF33B BTG2 ST8SIA6 MAP3K20 SERTAD1 H2AZ2 LUZP1 PRP4K TAF8 CCDC50 SEPTIN9 UBAP1 ATP5MJ FBN2 CIB1 ATP13A3 EEF1G LRRC8A RPL22 USP3 GOLT1B TLK2 GLS HOXA6 PRR13 KDELR2 PSMD4 MALT1 NDUFB8 PRKCH RPS11 RGS2 STRAP TANK CPXM1 MEGF9 SDHAF2 CASP8 H3-3B COPS2 AP1S2 MCUB LCORL ZNF35 MDM2 LPIN1 PPA2 SMIM7 SRGAP2B PDS5A WTAP POLE4 SBF2 IRAK3 SDF2L1 ATP5F1E RAB1A TMX1 CLIC1 OSGIN2 PRPF18 MYLIP SHLD2 MCRIP1 IGFBP2 LFNG COX6B1 EXOC2 FRS2 PPP2R1A IRX5 HIF1AN NDUFB9 MAN2A1 PRR7 CIRBP TAF1 PHKB OSBPL8 RPL6 SRGAP2 HIVEP1 PDXDC1 TOMM7 CCNL1 DDX24 CST3 FXR1 MTHFD2L UCHL3 NDUFB7 RBM25 WSB1 DUS3L TPM4 ATP6V1H POC1B DIP2A CLDND1 PUM1 DYRK3 CD52 REL AMOTL1 RPLP0 APP TAF11 DNMBP CCNB1IP1 AIG1 ZBTB43 RC3H1 SMYD2 INO80D ITGA5 TMEM65 NOTCH2 EDF1 BIN3 SNX9 ELF2 MED15 ARHGDIB NDUFA9 CLASP1 CD59 RPLP2 C6orf62 TP53BP2 EIF4B YPEL2 LAMTOR1 ITCH ANXA2R AGTPBP1 SPRED1 ARHGEF12 RGS12 ARHGAP17 CHD7 EEF1D PHF1 PLXDC2 PPP1R12A PITRM1 LRRC8B TES ARC TAPBP NDUFB11 KLF9 PSME1 APEX1 CALCOCO2 RPS19 SENP6 TNFAIP8 TRIM24 HADHA ATP10A RPS7 BAX CUL3 RNF24 RAB11FIP1 WASHC4 ITPR1 SOX4 TMX4 RPL27 NDUFS8 NDUFS2 LAMTOR4 MTAP HLA-DPA1 PLCL1 SLMAP EXD2 UBE2L6 ETV6 NFE2 CTNNBL1 SETD2 RPS5 PARP15 PTGER4 CLTC RPL34 RPA2 RPS4Y1 C18orf32 CD84 RPS2 TTC14 CTSZ KANSL3 SLC15A2 PDE7B PRTN3 MRPL27 MTUS2 ERP44 ZNF804A LPP COTL1 CDK5RAP2 COX4I1 STAT1 MID1IP1 DERA RUFY2 NFIL3 ARPP19 NBAS SIVA1 TRA2A ELMO1 RTN4 LHFPL5 ANKRD11 ATF1 GNG2 ZNF711 RIPK1 BTN2A1 HELLS RPL17 BCL7B C1QBP AP1G1 FOXO3 MPC2 EEF1AKMT2 PSMD5 GALNT7 PLEK H2AZ1 SDAD1 SOCS3 H1-0 NAPRT PSMG4 TRIM38 STK10 CASP2 ITM2C MRPS24 ZHX1 CA2 SGPL1 ZFYVE27 F8A1 RPL27A SYNCRIP TRAF4 FCHO2 GSK3B GPI RLF TRAPPC5 COQ8A USP34 SQLE S100A9 IARS2 ARL17B SIPA1L1 DENND1B TSC22D1 USP6NL CDCA7 IRF1 WIPF1 GOLGA4 CRACD ENAH ZNF593 PBRM1 NOL7 VPS28 C1RL ZC3H12C DCUN1D1 EIF4H RNF181 GMDS ATF7IP CDC42BPA RPL7A EEF1A1 RBMS1 MANBA TBC1D22B SF1 RPL28 CDKN1B SUB1 CHMP5 GP6 TOX4 DBN1 RSRC2 MT2A LNPEP NCOA3 ARID2 RANBP17 ATRNL1 ELANE PI4KA BMAL1 ETFRF1 SPIN1 SGK3 IGFBP7 RFLNB ACSM1 DEK AMBRA1 UGCG EPC2 TAF4B CNOT6L PLSCR1 POGZ RPS27 LPCAT3 USP10 RNASEH2C RPS4X BTG3 GLUL HEBP2 GGH HEXB NCKAP5L SPTAN1 BLVRA MSI2 RPL7 JMJD1C EPRS1 PKM RPS14 ANP32A LAP3 SVIL HSP90B1 ETV3 ARG2 ZNF148 KCTD20 USP15 MRPS34 STBD1 TBCC THUMPD1 SYK CYTH2 RPS6KC1 PYCARD CEP95 HSF2 UQCRH AFG2A PRKCA CEP83 MRPS18A RPS29 ZBTB11 RPS20 TRA2B ARIH1 CTSD TMEM219 HEATR1 SSBP2 PDE4D PHB1 THUMPD2 ZNF195 PCBP1 FAM8A1 ERP29 FOXN2 IDI1 LYZ RANBP9 PTPN2 RUFY3 ETFB MTCH1 ERC1 ARL15 GNAI2 PPM1H GMFG H2AC8 TOP1 CASP4 ZFP36 RAB11A SLC25A26 BZW1 TTLL7 GTF2IRD2B KCNK17 GTF3A CMAS APOLD1 SLC16A3 CHORDC1 ATP5MC1 ANAPC11 EIF4E BRAF ELOB ITPRIPL2 CTBS FHL3 NUBP1 TAF5L RPS17 ZNF106 WNK1 PIN1 CFAP69 TM7SF3 HGSNAT DPPA4 EPSTI1 RFX2 ATP6V0B PPIP5K2 TSPOAP1 CDC42 VAPA CLK4 WARS1 AKT3 GALNT3 YTHDF3 NEDD9 ZNRD2 EEF1B2 HTR1F FBXO31 HAPSTR1 BANP LYRM4 TRRAP STX11 SPIRE1 P2RY14 FNDC3B PURA ARL2 RCOR1 B2M CST7 RPL21 TMEM138 TSC22D3 CEP85L LMBRD1 MESD TMSB10 HEBP1 CTNNA1 TARDBP PIP4P2 SPAG1 ZNF326 LEMD2 CDCA7L CD58 ABCA1 ZNF37A PLEC CARD11 MAD2L1BP ARHGAP22 DPP10 BRPF3 PPP2R2A YBX3 KLHL18 MOK C12orf57 UBE2E1 DUSP10 IL6ST SAT1 ZNF654 CKS1B BSDC1 CCDC91 MGST1 CNKSR3 HNRNPA3 SSNA1 RPGR TAOK3 PSME4 NFATC1 SPAST H4C5 RPS6 EFR3A MAP2K7 PTPN6 UBTD2 CDK13 TUBB2A ADD3 LUC7L MTSS1 SMURF1 ZNF254 ZNF236 IFIT3 MT-ND6 SOD1 SOD2 TSLIG3B M6PR TFDP2 VAMP8 INTS13 STMP1 TAPT1 NUP153 GNG5 FGFR1OP2 XPA F13A1 ZNF652 NLRP1 FIBP KIF13B HSPA4L MTHFD1L UTRN ZNF790 NCK1 DIDO1 JTB HOXA5 REV3L SAFB2 CPD CHSY1 LSM4 NRBP1 RNMT ZSCAN9 TUFM UBXN2A NDUFB10 SPECC1 SPCS3 CRCP OAZ1 OST4 ACTG1 RGS10 TM9SF3 PRKDC MEF2A RPL3 EEIG2 TMEM14B C3AR1 PHACTR1 ARF5 PSMA7 KHDRBS3 TNFSF13B DDX3Y GAPDH IFI6 LMTK2 CALR KLF13 ZSCAN26 SRSF10 ZNF136 AR DOCK5 HDAC4 KDM5D MSRB2 PIWIL4 CD81 DOCK11 HSP90AA1 INTS10 TBL1X PARK7 ADAM17 SPRED2 INTS8 POLR1C VCL BTD MTF2 PTBP2 ZNF292 ACSM3 TFPI FLNA MANF ATP1A1 IFFO2 RSBN1L RPS8 RRP15 RHOG MAP2K5 CAPZA1 ECHS1 DBI KLF12 PLEKHB2 ZNF618 EEF1E1 MS4A3 GABARAPL1 CUBN TMEM87A GBP5 BIRC3 SERPINE1 DST CLEC2D CERS5 ERH MRPS10 WHR1 ABHD16A MAP3K8 CSF3R DRAP1 ERLIN1 PTP4A2 PGAM1 HMGN3 HIPK2 RPS28 AHR SUPT4H1 KRAS CYFIP1 B3GNT2 STK38L CHD4 E2F3 DIMT1 RALB MAPK8 ANKRD18A EIF2A MBOAT7 SMIM29 CREG1 RPL32 ZRANB2 DUSP22 STAP1 H2AC6 TRAK2 LPCAT2 PDLIM1 AP2B1 FYRD1 PRKCI SPPL3 CYTH1 KAT6A DYNLT1 TCF3 APMAP SPINT2 RPS9 LRRC23 RPL29 ZBTB35 ADNP CSF1 ZFAND6 DCTN6 SESN3 ZNF451 TMEM220 CHD6 CEP43 COPS8 ARL6IP5 ZFX HLA-DRB1 NAPA MYEF2 SLC75A1 HNRNPR RNF213 UIMC1 IRF2BP2 CTSG GLIS3 RNF130 TBL1XR1 ARHGDIA LSM8 SNRPN IRGQ RBM39 RPS27A EGR1 IL4R ARPC1B XKR6 TTF1 SEPTIN6 PTPN12 CCNT2 ATP5F1B UGGT2 TENT2 TCF12 POLE3 UPP1 ETNK1 SREK1 DTNA TENT5A SMARCC1 SEH1L WARS2 RABIF MIDEAS RPL15 MORC3 SLC35B3 MAP1LC3B PYGL TNFRSF1A PFDN5 GLRX5 CSPP1 TSTD2 EZR CYSLTR2 PIP4K2A SNX2 EMP1 THEMIS2 USP9X RGPD5 MLLT3 CMTM3 SORL1 FAM133B BABAM2 HLA-A ZNF10 PLP2 CHCHD3 ATP5PF PBDC1 CKLF CSNK1G1 FKBP5 L3MBTL4 GBP2 DDX52 EIF4EBP1 MICU2 MARCHF6 MAP3K5 PTPRE RNF149 HOXA3 APRT BDP1 ADIPOR2 TRIP12 RIOK1 RPL37A SCFD1 POLG QSOX1 KLHL42 RERE DYNLRB1 OSBPL9 NIPBL IRAG2 CAPZA2 PWP1 GRK2 ANTXR2 TYROBP NUDT3 PHIP NUP133 SIAH1
